Paper: PMC7015314
Source: Rummagene, which extracts columns of genes from supplementary tables. Genes are given as human symbols even where the study used another organism, and not in the table's order.

Column: pone.0227212.s009.xlsx-Sheet1-equine_gene; pone.0227212.s009.xlsx-Sheet1-human_gene_symbol
Caption: gene, GRAF-1, 14: 33978983–34396100 to be a strong candidate on which selection is acting (**S4 Table**)  Examination of expression QTL (eQTL) at the ECA14 region in skeletal muscle identified ARHGAP26 (Rho GTPase activating protein 26, GRAF-1, 14: 33978983–34396100) to be a strong candidate on which selection is acting.Thirty-four significant (PFDR < 0.05) cis- and trans-eQTL were identified in the ECA14 region in resting and post-exercise equine skeletal muscle samples.(XLSX)  Click here for additional data file
Genes (12): SPATA24, SNX25, FGGY, DELE1, ARHGAP26, DIAPH1, CTNNA1, SLC23A1, MYOT, PCDHB16, RNF14, TCERG1

Column: pone.0227212.s011.xlsx-Sheet1-external_gene_name
Caption: 9th for FST test and was ~700 kb from the top three CSS SNPs (**S6 Table**)  Genes located in the top ECA14 GWA region which overlapped with the CSS peak.The region spans from 33.2–35.6Mb.(XLSX)  Click here for additional data file
Genes (62): SLC4A9, MZB1, DNAJC18, ZMAT2, APBB3, PCDHB14, PCDHB3, SLC23A1, SPRY4, CYSTM1, SRA1, DIAPH1, PSD2, RNF14, STING1, ARAP3, FGF1, PCDHA3, PCDH12, CD14, PCDHGC5, SLC25A2, PCDHB16, DELE1, PCDHB2, PCDHA1, DND1, YIPF5, SPATA24, PCDHB1, TMCO6, LRRTM2, GNPDA1, PCDHAC2, HDAC3, CXXC5, ARHGAP26, PCDHGA1, KCTD16, NDUFA2, PCDHGA2, PCDH1, ANKHD1, FCHSD1, HARS1, SIL1, RELL2, PCDHB15, SLC35A4, PCDHB7, PCDHGB4, PAIP2, HARS2, CTNNA1, NR3C1, UBE2D2, PCDHA12, IK, HBEGF, NDFIP1, SMIM33, PROB1
